Gene lists read by software from the paper's tables and supplementary files (Rummagene). Names were converted to human gene symbols, whatever the organism studied; row order is not kept.

Genes (846): APOBEC3A ACRBP GPCPD1 TRAPPC8 TRAF3 LPCAT2 BACH1 MYO1E PLA2G4A FNDC3B WDR70 SESN1 IFITM2 DDX60L IRAK3 MAP3K7CL WDFY3 PLEKHA7 ZMYND8 STK17B SLCO3A1 GABPB1 WDPCP TBK1 TUBB1 RALGAPA2 TMTC2 B2M GRK3 LCP1 FAR2 IFIT3 ETV6 WDR43 FBXO34 MSH3 FARS2 LMBR1 UBE3C ATXN1 DOCK10 AGTPBP1 ATP10D MS4A4A PLBD1 GIMAP5 OXSR1 FN1 POU2F1 PPP1R21 FGD6 TLE4 SNRPD3 GMDS CREB5 FCHO2 DHRSX SSH2 PIK3R1 PLEKHG2 TLR2 NRIP1 SDCCAG8 EXOC6 S100A8 SMCHD1 HIGD1A ATP8B4 NBPF26 APBB1IP CENPC UBA6 ZFAND3 PAG1 JAK2 ETS2 STAG2 FCER1G FOXN2 PTK2B EXOC4 HDAC8 TRAPPC9 ARHGAP24 COX6B1 IFITM1 BMP2K NSF MDM2 SCLT1 MACF1 MTSS1 HELZ VPS8 STIM1 ATXN7L1 FBXL17 KYNU ANKRD28 CAMK2D MEF2A H2AJ SMURF1 KAT6A ARHGAP15 SPG11 RBM47 SBF2 CEMIP2 INPP5A TBL1XR1 PHTF2 BLOC1S1 SLC35F1 SYK HERC3 UBE4B SIPA1L3 PIGX PRKCB ARL15 SVIL GALNT7 FRYL FBXO11 DYSF CLASP1 LHFPL2 S100Z RAP1GAP2 ZCCHC7 CD83 MEF2C FBXL20 CYRIB WDR74 SELL MCTP2 FOXP1 TYW1 LOC102724023 RAPGEF1 PARP8 C3AR1 TMEM131 GAB1 PELI1 NT5C2 HMGB2 ALOX15B NF1 CDKAL1 ATG7 H2BC12 ANKRD12 UBAP1 TBC1D22A H1-4 EGR2 PUM2 OAS2 ARHGAP25 ZNF609 KIF1B COP1 ZNG1E LRBA DOCK8 MCTP1 CD55 NBAS FNDC3A PDE8A MYL9 DISC1 SPTLC2 LY6E MCPH1 MICU1 SIPA1L2 SUMF1 H4C3 CRYBG1 SRGAP2B PRKAG2 BTAF1 MAP2K1 CLU MPP7 FLVCR2 AFF1 BABAM2 MAP3K5 ARMH3 OASL DGKG HERC1 PDE3B FTO SRGAP1 KDM7A VCAN MYH9 RABGEF1 HIPK3 CCNH SMYD3 TLR1 SLC8A1 DOCK5 HOOK2 ITCH RC3H1 ATRN TOP1 ZEB2 MYCBP2 CEBPD FRY VSIG4 H1-0 LDLRAD3 INPP4A TANK RAB3GAP1 KDM4C PPP6R3 NIPBL ANXA1 PIK3CB NDUFA1 NRF1 CPQ TAOK3 NLK CCL5 IGF2BP3 HNRNPA2B1 EGR1 MGAT5 SPIDR RUNX1 LCOR DIP2B SCFD2 SHTN1 RELL1 ATP11A TMSB10 ST8SIA4 RASA3 CPM DENND1B MAFB CALCRL SIK3 VPS50 SMAP2 RAP1GDS1 ST6GALNAC3 ARIH1 MTMR3 FKBP5 CELF2 VPS13D EPDR1 PRKAR2B BLTP1 LRRC8D ADGRB3 UBR1 RNASE2 ASH1L RFX2 VPS13B MED13L RLF ANKRD44 EIF1AY FYN ZMYM2 NCOA7 RBFOX2 LRMDA ADAM17 IFITM3 ABCA1 BAZ2B GNG11 MNDA SRGAP2C KIF13B ARID2 TEX2 CDC14A HLX CTNNB1 SENP5 IFI6 FGD4 ARSB RASA1 SLC2A9 FOXO1 BICRAL TNS3 PTPN1 SUSD1 UBR3 ELF2 TENT2 CEP192 DOCK2 SMG6 TRPS1 DYRK1A MYC USP24 PICALM TBL1X EVI5 IFNGR1 UBE2J1 SLC49A4 NCOA2 STK38 ARL4A RREB1 PF4 TNFAIP8 PSEN1 TLN1 USP9X PTPRA RASA2 MAP3K8 YTHDF3 SLFN5 CMIP SLFN12 ATR ZBTB16 PPM1B SLC16A7 SNTB1 FAM117B STK3 TMEM164 CAMK1D ZCCHC2 DENND1A TET3 LYST CD58 ZBTB20 CYP20A1 IRS2 SRPK2 MAPK14 PACSIN2 ARHGAP26 CAMKMT MCU TAFA2 FBN2 FCHSD2 RIPK1 CSGALNACT2 FHIT ABCC1 ITFG1 DNM1L TP53BP2 E2F3 NUP98 LONRF1 TRIP12 ACSL3 RNF24 PLEKHM3 RAB8B PEAK1 PLXDC2 RAB3GAP2 TNRC6A PIK3R5 OOEP TRIM22 PLXNC1 MBD5 AHCTF1 ANTXR2 PTGER2 PTS ARHGAP31 AHR HIPK2 ZNF407 ARHGEF3 PELI2 RAB1A USP32 CLASP2 MBNL1 EXT1 OSBPL9 FBXW11 VPS54 RAD51B AREG AMBRA1 ADAM19 SCAF8 EPC2 SUFU AP1G1 OPA1 FOXN3 USP3 AGFG1 CMPK2 OAS1 BTBD9 WASHC2C NUMB ALCAM WDR7 KLHL2 AOPEP MAP4K3 ARFGEF1 BRAF SIRPD MBNL2 LYN MCM9 AMPH NFIL3 AHNAK SOS2 GALNT2 NFAT5 AAK1 MAPKAP1 PPP3R1 UTY AKAP13 TMEM39A MICU2 GPATCH8 PRKCE C2CD5 WDFY4 WDR26 DOCK4 IL1RAP SNX13 NCOA6 DUSP6 IGF1R VPS53 USP34 EPSTI1 CHIC2 CUL1 S100A6 ERBIN FLT3 CDK19 PITPNC1 P2RY8 MON2 ZNF438 TBC1D8 ARFGEF2 SAP30 PKN2 RICTOR CREBBP PPP1R12B ITPR2 XRN1 ADK ZSWIM6 TMEM144 NOP10 HDAC4 LCORL SRGN H1-2 LCP2 DLG1 PEX14 PLAC8 TMCC1 CROCC SENP7 SESTD1 LAP3 UBR5 SSBP2 IQGAP1 NSMCE2 FER PTPN12 ACSL1 RIPOR2 LPP HDAC9 SERPINB1 TLK1 CDC42EP3 CAVIN2 ADAMTS2 CPEB3 NAIP R3HCC1L SYAP1 LRRFIP1 NAMPT CYRIA FBXO38 KLHL5 S100A10 GPD2 KMT2C WWP2 PLCL2 CSNK1G1 CUL3 MSR1 IFIT1 RIN2 ATAD2B RIPK2 FAF1 C11orf98 SGMS1 IFI44L SLC25A25 HIVEP1 SLC9A9 CHST11 RAPGEF2 RB1 PIAS1 KIAA1958 EXOC2 MAPK8 ITSN1 TEX14 FNIP1 APC PIK3C2A ST3GAL6 CDR2 LDLRAD4 TPST1 CNTRL ARAP2 ATP5ME ALPK1 VWA8 IGF2R DIAPH1 ATP11B STAG1 WDR37 LRRK2 TRPM7 DPYD RSRC1 SIGLEC1 ATP2B1 IL1R2 FOXO3 RFX3 COX7C NFIA MAN1A1 CCDC91 ANKRD17 FAM168A RNGTT SMAD3 THBS1 MS4A6A GIMAP7 ZNG1B MARCHF1 COX7B GNAQ RIC1 S100A11 AOAH TANGO6 VPS13C TNFSF10 KLF9 ENOX2 ADAM10 CDC42SE2 KSR1 RGS18 JAZF1 CPNE8 MKLN1 NEDD9 XYLT1 SP100 NCOA3 FBXW7 RABGAP1 USP47 SPARC SHLD2 DDIT4 H1-10 TOP2B ATP5MF CSF2RA RABGAP1L ITM2B ATF6 TTC17 DOCK11 ANO10 EIF4G3 SPECC1L RNF111 CLEC4E FMN1 UMAD1 PRKCH SLMAP TBC1D23 KLF7 SRGAP2 DYM UQCC5 IQGAP2 H1-3 ELP4 MS4A4E PTPRJ CERS6 ATP5F1E ASAP1 AP3B1 S100A4 NOTCH2NLB GLT1D1 DENND4A ELL2 SLC39A11 PAN3 RESF1 CD163 TASOR2 DSC2 TNKS UBE2W NEK7 TET2 JARID2 SGMS2 PTRH2 PRORP DIS3L2 IMMP2L H2AC6 CA5B FAM120B PDE4D PTEN ATP5MK ATP9B GSK3B ANO6 SIPA1L1 CCDC200 SGK3 RAP1B KIF13A DIAPH2 CLIC4 FKBP2 HEATR5B PLD1 H2AC20 PPM1L TCN2 MTM1 TPK1 XPR1 PHACTR2 TMEM131L RAPGEF6 NDUFB1 ANKS1A PHF21A CLIP4 BIRC6 ROCK1 RNF144B TCF7L2 MAML2 C9orf72 IL15 ZNF644 PDS5B ERC1 MPIG6B MAML3 SLC36A4 FRMD4B IFI44 TUT7 TRIO SIRAL2 PIK3CA EXOC6B VTI1A PLCB1 SCFD1 IPCEF1 PIBF1 SNX29 VAV3 PCNX1 GAB2 INVS PTK2 KDM6A UBE2E2 JDP2 ELMO1 NFKB1 NDUFA3 SNX9 VCL ZNRF2 TBCK GRB10 CHD9 FNIP2 PLEK USP25 RAB12 MT2A STRN3 S100A12 XRCC4 PTPRC ABHD3 TMIGD3 SLC25A13 PHC2 GBE1 CD53 PPP3CA CDK14 BMPR2 ASPH VMP1 TCF12 WWOX AVL9 INSR PIP4K2A PRKCA QKI KANSL1L COX6C ARID1B ARB2A DMXL1 IFI16 CUX1 SYNJ1 NLRP3 PCSK5 BCAS3 TNFAIP3 PPBP ZDHHC20 ZNF804A PKP4 STXBP5 UBR2 MFGE8 SCAPER SOS1 MYOF PARP4 PTBP2 SASH1 RASGEF1B TIAM1 KIAA0232 PREX1 MAP2K4 IFI27 SRBD1 TBXAS1 APOO STAT1 GIGYF2 PTCH2 COG5 ELF1 SEC24B USP15 HERC4 FOXJ3 THADA UBAC2 ZMYM4 NCOA1 U2AF1 DDX21 DENND4C KCNE1 UTRN GP1BB VRK2 RFX7 DNAAF9 PDSS2 BIN3 RPTOR SAMSN1 SLC22A15 UVRAG GPHN TBC1D5 JMJD1C BCL6 MAP2K5 IFNGR2 COMMD10 LRRC8C ASCC3 NKG7 WDFY2 MYL12A
Column: 41392_2023_1641_MOESM7_ESM.xls-Sheet_3-names
Caption: myeloid cells. Four monocyte subtypes were identified in this study (Mono_CD14, MDSCs, Mono_C1QA and Mono_CD14_CD1**6**)  Supplementary Table 6

Genes (211): ZDHHC20 RBFOX2 DISC1 EIF1AY WWOX DNAAF9 ZNF407 NF1 PTPRJ UTY FMN1 THBS1 ARHGAP15 MBNL1 PLXDC2 CSF2RA PRKAR2B CLU UPF2 CROCC SLC9A9 UBE2E2 CCL5 ATP11B PPBP GAB2 SPTLC2 SGMS1 ERC1 FOXO1 U2AF1 RGS18 CAMK1D SNRPD3 MYL9 ATP5ME RABGEF1 VAV3 IQGAP2 SSBP2 JARID2 ZEB2 IL1R2 DOCK8 KYNU CELF2 AOAH HDAC9 CRIP1 PRKCE GIMAP7 STAG1 RETN IPCEF1 DIP2B ATP5MK STK3 RFX2 SLC39A11 SIK3 PDE4D SPIDR LRMDA NBPF26 CD83 RFX3 CAMKMT H1-4 CCDC200 FER BABAM2 RAP1GAP2 NSMCE2 ATG7 ELMO1 MAML2 FNDC3B PLEKHA7 TRAPPC9 NSF ARL15 DENND4A UTRN TBC1D5 OOEP ACSL1 FOXP1 RUNX1 DIAPH2 PF4 PELI2 USP32 XYLT1 ATXN1 TRPS1 SLCO3A1 MCTP1 ARB2A FAF1 EXT1 COG5 TEX14 CAVIN2 SSH2 MAML3 FCHSD2 CHST11 SMYD3 TCF12 EXOC4 B2M ZCCHC7 RASA2 WDFY3 SBF2 BCAS3 NCOA2 FKBP5 PAM CDR2 PDE3B C11orf98 DENND1A FKBP2 MBD5 AGTPBP1 MEF2A FBXL17 ZNG1E FHIT MED13L MEF2C TBC1D22A SLC22A15 NFAT5 PICALM MNDA FAR2 VTI1A DPYD BTBD9 PET100 H1-3 RABGAP1L NDUFB1 PPP3CA SIPA1L1 WDR70 LPP FRMD4B ANTXR2 IFITM2 SLC8A1 S100P RBM47 S100A10 H4C3 PIBF1 VPS13B EIF4G3 S100A8 ADAMTS2 STXBP5 TUBB1 APOO ZNF609 LDLRAD4 IGF2BP3 ATP5F1E MAP3K5 MAN1A1 MTSS1 RNF24 FLT3 FRY CERS6 PIK3R5 COP1 TPST1 COMMD10 AFF1 SOS1 IL1RAP PAN3 IMMP2L PLCB1 GNG11 CDKAL1 ST6GALNAC3 ASAP1 TMTC2 RAD51B PTCH2 ARHGAP24 CPQ NT5C2 IFITM3 ZBTB20 SRGAP2B WDFY2 ZSWIM6 NDUFA3 ZNF438 ARHGAP26 S100Z ZFAND3 S100A6 ITFG1 SVIL DOCK10 ADGRB3
Column: 41392_2023_1641_MOESM7_ESM.xls-Sheet_4-names
Caption: myeloid cells. Four monocyte subtypes were identified in this study (Mono_CD14, MDSCs, Mono_C1QA and Mono_CD14_CD1**6**)  Supplementary Table 6

Genes (308): TBXAS1 CNIH4 ARB2A GAB2 ARHGAP15 MCTP2 UQCC5 ELL2 EPSTI1 DDIT4 HSPB1 DENND4A SOS1 MAP2K1 ACSL1 SLC22A15 ASAP1 TCF7L2 DIAPH2 RNGTT IL1R2 IFITM1 DOCK8 FCER1G LRBA IFI6 SRGAP2B PIBF1 EXT1 DIP2B NFIL3 APOO BCAS3 TCF12 ELMO1 PRKCE KCNE1 FKBP5 STK3 IFITM2 TUT4 MT2A NKG7 FAM168A MNDA WWOX ARHGAP26 PHF21A NAMPT FBXO11 PRKCA BCL2A1 ATP5MF ERC1 COP1 LGALS3BP CELF2 PPM1L EIF4G3 CCDC200 SSH2 RFX2 U2AF1 SRGAP2 FHIT MTSS1 ADK IFIT1 IFIT3 DPYD RAD51B WDFY3 SSBP2 CAMKMT UPF2 ITPR2 PLEKHA7 BLOC1S1 DOCK2 FOXP1 KIAA1958 RAB8B SBF2 SCLT1 H4C3 H1-3 ZDHHC20 ZBTB16 LDLRAD4 FMN1 RNASE1 SEC62 ACSL3 UTY ATP11B NDUFA3 ASPH H1-2 SLC35F1 B4GALT5 CSF2RA ZNF407 FAM20A SLC8A1 FLT3 RB1 LPP FER SIK3 B2M LY6E FNDC3A PLAC8 UBASH3B ALPK1 H2AC6 ARID2 AP3B1 SERPING1 ADAMTS2 AREG ARHGAP24 DOCK5 MAML2 USP32 TXN KYNU TBC1D8 MED13L RUNX1 PDE4D CPQ MCEMP1 DISC1 RABGEF1 NOP10 FLVCR2 ALDH1A2 VTI1A ASCC3 CTSL CDKAL1 RBFOX2 SVIL ATXN1 CLASP1 RIPOR2 FAF1 PDE3B SLC1A3 MAP3K5 NCOA7 UTRN DOCK4 BABAM2 ROMO1 PELI1 PAN3 H1-4 CHST11 S100A4 COX7C RAP1GAP2 NT5C2 PPARG FCHSD2 BRAF FGD4 SUMF1 KDM6A CROCC MCTP1 APOBEC3A SIRPD MS4A4A NFAT5 FNDC3B AOAH OASL THBS1 JARID2 IFI44L EXOC6B FKBP2 WDR70 NSMCE2 H1-0 DYSF TUT7 SAMSN1 LDLRAD3 TAOK3 ATP5MK HIPK2 GPD2 ARL15 CDK19 CEMIP2 RGL1 PET100 SGMS1 PLSCR1 ZSWIM6 SLC39A11 TMTC2 AGFG1 RBM47 MAN1A1 RNASE2 ZBTB20 CR1 MYOF ABCA1 ARID5B PLXDC2 DOCK10 RASA2 VAV3 TPST1 STAG1 ZEB2 PTCH2 ADM S100A12 MICU1 IRAK3 ZFAND3 PTBP2 MBD5 SRGN OOEP S100A6 XRCC4 S100Z RABGAP1L NDUFB1 NDUFA1 GNAQ IFI27 IFITM3 MAP3K7CL MEF2A SLC9A9 SNRPD3 ATP9B CSGALNACT2 SELL BTBD9 CD163 SPTLC2 UBE2E2 PAG1 ZNG1E TMCC1 ZNF438 FBXL17 LIMK2 NF1 TEX14 SIGLEC1 ST6GALNAC3 ATP5F1E XRN1 TBC1D5 IPCEF1 IL1RAP SIPA1L1 MERTK TIMP1 PLCB1 IFI16 SPIDR TRAPPC9 KDM4C H2AJ ITFG1 RLF UBR1 VPS13B ATG7 MSR1 PITPNC1 CYRIA HDAC9 TRPS1 LRMDA MAML3 AGTPBP1 EXOC4 S100A8 TCN2 ANKS1A KIF1B SMYD3 PTPRJ C11orf98 AQP9 CLU ATP5ME S100A11 MAP3K8 KLHL2 COMMD10 NCOA2 COG5 RFX3 AFF1 OTOF
Column: 41392_2023_1641_MOESM7_ESM.xls-Sheet_5-names
Caption: myeloid cells. Four monocyte subtypes were identified in this study (Mono_CD14, MDSCs, Mono_C1QA and Mono_CD14_CD1**6**)  Supplementary Table 6

Genes (539): TOP2B CEMIP2 TBC1D5 AOAH FKBP5 HDAC8 FOXP1 USP47 ZBTB16 KLHL20 TASOR2 PIBF1 REV3L AUH SMYD3 CELF2 UST CDK8 SGMS1 FAM117B VAV3 BAZ2B ATP2C1 ATP8A1 MAPK8 EBF1 SRGAP2 VPS50 STAU2 TPK1 WDPCP SCAPER OPN3 RAP1GAP2 TTN GSK3B MAN1A2 KDM4C GPM6A LRRC37A2 MAP4K5 NRF1 ZFYVE16 ATP8B1 ST6GAL1 UVRAG VPS54 IQGAP2 TUT4 FBXL20 GPHN FAM168A FCRL1 VWA8 ITPR1 THADA ANTXR2 AFG2A TAF4B S100A9 USP32 MED13L PTPN4 MSI2 PDE7B TDRD3 PIK3R5 TULP4 FOXJ3 TAPT1 CBLB IMMP2L CCSER1 PPP1R12B ARHGAP24 DYM GAB2 ADAM10 ARL15 MTAP PUM2 PTPRC STAG1 SLC9A9 XRN1 GMDS PICALM RICTOR SLC60A2 PHLPP1 SULF2 ERMP1 NF1 PDE7A ATG7 TNFSF8 PLEKHG1 TNRC6A ZNF860 CERS6 SKIC3 WRN YBX3 CMIP SEC22A ZNF407 ITPR2 MACROD2 MAN1A1 FBXW7 INVS KCNH8 ZNF654 IL7R UTRN HMBOX1 BLTP1 CPED1 GALNT7 TBC1D32 LRRC8C MARCHF1 CSAD THRB DOCK2 PIK3CA FHIT ATAD2B AMBRA1 FER PIP5K1B ANKIB1 CWF19L2 NEK7 NCOA1 CHST11 PACS1 CBR4 CARMIL1 VPS13C DENND5B TXNIP SESTD1 TBL1X BANK1 ARHGAP32 CDK14 RALGPS2 UBE2E2 WDR70 RALGAPA1 GBE1 PRPF39 TBC1D22A PLCL2 MAML3 APOO EXOC6B GPCPD1 SLC39A11 RCSD1 EHBP1 USP34 RASA1 PAX5 TNKS MYO5A ASH1L TNRC6B RAPGEF2 PTBP2 TMEM260 SERINC5 R3HDM1 LCORL ZFAND3 ZNF518A NT5C2 GIGYF2 ARHGEF7 LRRC37A3 MBNL1 NPIPB5 ZNF780B LCLAT1 RHEX XPO7 STIM1 U2AF1 GLCCI1 PLEKHA7 SUMF1 KMT2C QTMAN KHDRBS2 ATRN MTFR1 RTTN USP6NL H4C3 ARB2A NSMCE2 CASK TAF1 TET2 VCAN LYN RNGTT PCNX1 FCHSD2 PPP1R21 FILIP1L AUTS2 RFX7 DOCK9 LYZ FTO RFX3 BABAM2 ZSWIM6 FAM120B CDC42SE2 CEP83 MFSD6 SLMAP ADAM23 ARL17A TNS3 CLASP2 LDLRAD4 KAT2B C2CD5 RHBDD1 SESN1 ARID2 NBEA AKAP13 EXOC4 NEK1 DOCK10 RAD51B HIBCH DPYD UBR1 SBF2 ULK4 PHF21A XYLT1 ENOX2 VPS13D BTBD9 CEP192 CAMK2D DLG1 AKT3 DIP2B MSH3 RABGAP1L CDK6 ARHGAP26 JARID2 ZEB1 JAK2 SPECC1L DISP1 SIMC1 ATP2B1 GRK3 TYROBP RUNX1 PDE4D FBXO11 CORO2B RABGAP1 ZBTB20 DIAPH2 ATP9B ST6GALNAC3 SGCE S100A8 PTK2 CDK19 DENND1A CLASP1 SCFD1 MED13 TRIM5 TMLHE DOCK8 LIX1 SNRPD3 LAMC1 ANKS1A BBS9 MBD5 MAPK14 AGTPBP1 GAB1 TBCK BRWD3 PBX3 BRAF CMSS1 WWOX ASCC3 TCF12 SLC16A7 PDE3B INPP5A NBPF26 KLF12 CR1 MYO9A BOLA2 SCFD2 ALCAM LPAR6 USP24 TNRC6C TMCC1 EIF4G3 KIAA1328 CEP85L STXBP5 CDKAL1 KIF13B HIVEP2 NSF PDSS2 USP3 FARS2 KIAA1958 APPL2 MAP3K5 NARS2 TBL1XR1 GLYATL1 KCNQ5 TMEM131L NLK CD302 DOP1A MIB1 PKD2L2 TRAPPC9 FNDC3A STEAP1B CCDC141 ADARB1 ATF7IP HERC3 COL19A1 SLC39A10 ANGPTL1 MBTD1 JAZF1 SKAP1 COG5 RERE CAMKMT IGF2BP3 MYCBP2 SENP5 SCLT1 BCAS3 FGGY VPS13B OSBPL10 PCDH9 WDFY4 CSGALNACT1 MAML2 CCDC18 OOEP HDAC9 ZRANB3 ARSB C11orf65 TEX14 ERC1 USP25 KANSL1L MAP2K4 PPP6R3 ANKUB1 BACH2 AP3B1 RASA2 THOC1 FUT8 CDR2 EFCAB13 COMMD10 HIVEP1 EXOC2 SIK3 XPR1 MYO7B SLC15A2 SNTB1 MGAT5 MOB3B WDR7 MCTP2 MBNL3 PEAK1 ITFG1 PRIM2 EFR3A ARAP2 SCN3A SRGAP2B SRBD1 UBR5 ARHGAP12 BICRAL FRS2 TBC1D15 DIPK1A INSR FBXL17 MON2 LOC102724023 PHKB RAP1GDS1 PDS5B ATP11B LPP THUMPD2 SUPT3H DMXL1 BTRC BIRC6 UBR2 HECTD4 RBFOX2 ARHGAP15 PPP3CA MKLN1 PTPRCAP SP100 AOPEP ZMYM2 SLC35F1 SPIDR SOX5 ATR AFF3 TMEM131 CCDC146 ANKRD44 ARID1B POU2F1 ELMO1 GSAP PAN3 RELCH DOCK11 PRKCE SEC24B ABHD17B MEF2A ZNF831 ANKRD28 SLC12A6 INSYN2B FAM177B SSBP2 STAG3 CHD9 ZHX2 MAP2K5 UTY ZNF609 UMAD1 HS2ST1 KLHL14 CCDC7 RALGAPA2 VPS8 ELP4 VTI1A NDUFAF6 KANTR LRBA ERBIN CCDC91 CNKSR2 CCDC200 COP1 ZDHHC20 PELI2 PTPN12 SNX29 DZIP3 DENND4A ZCCHC7 ALMS1 TRIO ANKRD36C SCMH1 LOC102724594 WDR27 LARGE1 UBR3 KLHDC10 AK9 FRYL CST3 PTPRK RB1 ANKRD17 L3MBTL4 SMCHD1 HERC1 R3HCC1L BMP2K SOS1 PDE8A TOP6BL ZHX3 FAF1 STK39 SSH2 DIS3L2 VRK2 PARP8 FIRRM HERC4 PKN2 PPP1R9A CARD11 SIPA1L1 MCM9 NCOA2 METTL15 IKZF2 ASAP1 GAREM1
Column: 41392_2023_1641_MOESM6_ESM.xls-Sheet_2-names
Caption: the COVID-19 mild-moderate, severe, acute necrotizing encephalopathy and non-acute necrotizing encephalopathy groups, respectively (Fig. **5**)  Supplementary Table 5

Genes (243): RASA2 CBLB TRAPPC9 TLE1 PHKB AKAP13 EBF1 USP3 DDIT4 BANK1 ARB2A PKN2 MYBL2 ARAP2 ST6GAL1 FKBP5 H1-2 NCOA2 KCNQ5 USP32 CDC42SE2 ATP8B1 ANGPTL1 S100A8 BTBD9 GLCCI1 NFKB1 CARMIL1 CD83 DIPK1A SP100 PDE4D RALGPS2 FBXL17 SLC9A9 FCHSD2 BMP2K UVRAG TCL1A DIP2B FCRL1 TBCK VAV3 PCDH9 RB1 ST6GALNAC3 WDFY4 TBC1D22A CEMIP2 MED13L VCAN WWOX IFITM1 CASK SIRAL2 TMEM131L EIF2AK3 GPCPD1 PRKCE DPYD KLHL14 GAB1 HDAC9 RNGTT STEAP1B CAMK2D GPM6A BIRC6 OOEP EIF1AY KLF12 SMYD3 ELMO1 BACH2 IMMP2L STAG1 ZEB1 ITFG1 MAML2 MEF2A ARHGAP15 RFX7 SMCHD1 SSBP2 LPP IGF2BP3 RAD51B GRK3 SCN3A NSMCE2 RASA1 MBNL1 CDKAL1 PPP3CA PAX5 R3HDM1 S100A9 ANKRD44 SOS1 ZFAND3 INVS USP9Y TOP2B DENND4A ITPR2 H1-3 CDK14 LYN TCF12 ZHX2 TXNIP JAZF1 SNRPD3 USP47 RABGAP1L MBD5 TNS3 AUTS2 RCSD1 ASCC3 ITPR1 EXOC4 ANKRD17 PLEKHA7 SPIDR PDSS2 U2AF1 ATP9B FNDC3A SCAPER YBX3 NDUFAF6 NBPF26 WDPCP MAPK8 FAF1 SETBP1 DENND5B VPS13B CD69 ADAM10 SPECC1L SESN1 IFI44L MACROD2 TRIO OSBPL10 HECTD4 PICALM UTRN APOO MGAT5 CEP85L COP1 CHST11 LRBA LYZ CCSER1 COL19A1 H1-4 ERC1 BAZ2B CCDC91 ZNF407 COMMD10 RUNX1 FUT8 BABAM2 SSH2 AP3B1 SIPA1L1 ARHGAP26 H4C3 WDR70 ARHGEF7 SCLT1 RHEX SNX9 PIK3CA DOCK11 CST3 PTPRK RHBDD1 DIAPH2 ZBTB16 PLCL2 JARID2 PAN3 MSI2 CSGALNACT1 BACH1 HERC4 RBFOX2 XYLT1 VTI1A TEX14 RERE PLEKHG1 DYM EIF4G3 CCDC200 PIP5K1B COG5 ARL15 TAPT1 SNX29 NAMPT DMXL1 DOCK2 ATAD2B RFX3 XRN1 MAN1A2 FOXP1 TBL1XR1 ZCCHC7 AFF3 ARHGAP24 KMT2C DOCK10 BCAS3 RABGAP1 FRYL SIK3 HERC1 ZBTB20 PDE3B MTAP SCFD2 UBE2E2 KLHL5 UTY FBXO11 NSF KHDRBS2 TBC1D5 FHIT NRGN TMEM131 MCTP2 TYROBP ATP8A1 GLYATL1
Column: 41392_2023_1641_MOESM6_ESM.xls-Sheet_3-names
Caption: the COVID-19 mild-moderate, severe, acute necrotizing encephalopathy and non-acute necrotizing encephalopathy groups, respectively (Fig. **5**)  Supplementary Table 5

Genes (58): CARD9 CEMIP2 CDKAL1 ARHGAP15 GAREM1 SMYD3 ARL15 BOLA2 LYZ PLEKHA7 IFI44L TEX14 IMMP2L XYLT1 PLSCR1 LOC102724023 H4C3 IFI6 KCNQ5 EBF1 RBFOX2 IFIT3 ANGPTL1 S100A9 ST6GALNAC3 CCSER1 U2AF1 BTBD9 DNMBP FKBP2 SOS1 HERC5 WWOX CROCC APOO CPED1 SLC35F1 IFI44 RAD51B CMSS1 NBPF26 IFITM1 AUTS2 MT2A FILIP1L SIPA1L1 ZNF331 RFX7 KHDRBS2 ANKUB1 DDIT4 SYTL3 CCDC200 S100A8 ATP8B1 RHEX OOEP STEAP1B
Column: 41392_2023_1641_MOESM6_ESM.xls-Sheet_4-Table_S3_Sheet_This_DEGs_NE_Vs_HD_list_in_B_cell_is_related_to_Fig_4_and_S6
Caption: the COVID-19 mild-moderate, severe, acute necrotizing encephalopathy and non-acute necrotizing encephalopathy groups, respectively (Fig. **5**)  Supplementary Table 5

Genes (64): SMYD3 IFITM1 IRF7 FKBP2 EPSTI1 MT2A PLEKHA7 RHEX IFI6 VCAN PDE3B ISG15 HERC5 DPYD CCDC200 DDIT4 S100A9 XYLT1 APOO EIF2AK2 DDX60L OOEP CMPK2 RBFOX2 SLC35F1 TYROBP U2AF1 CST3 IFITM2 IFIT2 S100A8 TMEM140 WWOX FCER1G H1-4 FKBP5 LOC102724023 IFIT3 AUTS2 IFI44L CMSS1 GAB1 H4C3 MX1 KCNQ5 IFI44 ARL15 S100A12 CCSER1 MX2 ANGPTL1 OAS3 IFITM3 OASL RSAD2 TEX14 LYZ IFIT1 RFX7 PLSCR1 H2AC6 IFI27 BOLA2 SOS1
Column: 41392_2023_1641_MOESM6_ESM.xls-Sheet_5-names
Caption: the COVID-19 mild-moderate, severe, acute necrotizing encephalopathy and non-acute necrotizing encephalopathy groups, respectively (Fig. **5**)  Supplementary Table 5

Genes (72): WWOX CST3 CMPK2 EPSTI1 APOO CCDC200 IMMP2L IFIT3 IFI6 NBPF26 IFI44 RBFOX2 LYZ OAS3 OOEP LOC102724023 RAD51B EBF1 ANKUB1 PDE3B S100A9 LRRC37A3 IFIT1 ST6GALNAC3 MX2 U2AF1 FKBP2 SIPA1L1 BAIAP2L1 TEX14 STEAP1B FKBP5 ISG15 HERC5 TYROBP IFITM1 SMYD3 KCNQ5 MT2A TMEM140 S100A8 CDKAL1 FILIP1L RSAD2 ANGPTL1 RHEX ZNF331 CPED1 OASL S100A12 SOS1 H4C3 ATP8B1 ARL15 CCSER1 BOLA2 IFI44L AUTS2 SLC35F1 DPYD PLEKHA7 VCAN RFX7 PLSCR1 IFIT2 FCER1G XYLT1 DDIT4 SYTL3 IFI27 GAREM1 CMSS1
Column: 41392_2023_1641_MOESM6_ESM.xls-Sheet_6-names
Caption: the COVID-19 mild-moderate, severe, acute necrotizing encephalopathy and non-acute necrotizing encephalopathy groups, respectively (Fig. **5**)  Supplementary Table 5

Genes (595): ATF7IP SUMF1 ST6GAL1 INSR HIVEP1 TULP4 BTRC EXOC6B KDM4C RHBDD1 UTY AKAP13 FRS2 MGAT5 LRRC37A2 ITPR1 ASAP1 TBC1D5 HERC1 STAG1 BICRAL ADAM10 CWF19L2 DOCK11 TET3 KLF12 GSAP TNRC6B MAP2K4 CORO2B TXNIP FOXP1 AFF3 KLHL5 CEP83 WDR27 ZNF124 PACS1 ZNF780B ZDHHC20 RAPGEF5 LRBA PIK3CA P2RY14 NBPF26 MCM9 SMYD3 HMBOX1 ITFG1 BRAF NUBPL CEMIP2 CMIP GRK3 PCNX1 NPC1 NLK SGMS1 SBF2 GALNT7 TMCC1 ANKRD28 ZHX3 SCLT1 OSBPL10 ERP27 ZNF407 CPED1 LYZ FOXJ3 ARHGAP26 SPECC1L LPAR6 TRAPPC9 MSI2 SLC60A2 GIGYF2 FKBP2 PDE7A CDK8 FBXW7 ULK4 UBASH3B ATR ARMH4 XPR1 COP1 AMBRA1 FRY UBE2E2 KATNAL1 SMCHD1 SNTB1 PTK2 AKT3 HERC3 EFR3A MCU RFX7 PTPRC ANKUB1 SSBP2 VPS8 IMMP2L USP3 BANK1 SLC16A7 TBL1X ARID1B DPH6 MYCBP2 MAP3K5 RBFOX2 ARSB FARS2 CERS6 VWA8 FBXL17 AOAH SCAPER FOCAD CDKAL1 UBR3 DOCK10 MTCP1 EXOC2 SLC10A7 DIPK1A TNKS MTFR1 MYO5A ARL17A TNS3 TBC1D15 SKAP1 C11orf65 CCDC7 PCCA MYO9A ZSWIM6 COG5 TCF20 GAB1 BAZ2B PDE8A ADARB1 TIAM2 DAB1 TMEM260 ENOX2 VPS54 RABGAP1L BBS9 R3HDM1 DOCK8 AOPEP ARHGAP24 TYW1B CAMK2D TRIM5 SUPT3H CHD9 DMXL1 NDUFAF6 TNRC6C HS2ST1 CDR2 ANTXR2 ZFAND3 CCDC141 PKN2 INVS REV3L PIP5K1B MFSD6 FAF1 SLC39A11 KCNH8 AP4E1 UST TMEM117 WRN CCDC200 DIP2B DOP1A XRN1 TBCK MBD5 ITPR2 CLASP1 SLC9A9 ZNF75D KANSL1L KLHDC10 USP32 HDAC9 ZNF827 NEK7 TBC1D22A SGCE PEAK1 TUT4 FER GPCPD1 STXBP5 HECTD4 SLC39A10 WDPCP TMEM131 RAPGEF2 MAML3 RUNX1 RASA2 PTBP2 AHCYL2 NT5C2 LYN ARB2A ZNF654 MAP4K3 FCER1G MACROD2 ERBIN MBNL1 UBR1 KCNQ5 LRRC8C DENND5B S100A8 WDFY4 KIF13B PTPRK PRKCE CEP85L PICALM PDSS2 XRCC4 MBTD1 EXT1 CST3 USP25 ANKS1A S100A9 SCMH1 FGGY CDK6 GPHRB OPN3 ARAP2 ALMS1 TBL1XR1 ATG7 SNRPD3 VTI1A CBLB WDR70 RB1 ARHGEF7 PARP8 ERMP1 SKIC3 SEC22A IKZF2 YBX3 L3MBTL4 PELI2 ZEB1 MEF2A LAMC1 SLC15A2 CSTF3 EBF1 CARD11 ATP2C1 THRB ZHX2 DIAPH2 CHST11 CSAD LCLAT1 ZCCHC7 UBR2 PTPN4 UTRN SCFD2 PTPN12 ALCAM JARID2 INSYN2B MBNL3 PLEKHA7 FTO VPS13D ARHGAP15 NARS2 KIAA1958 TASOR2 BRWD3 ANKRD17 PUM2 DENND1A ATRN ZFYVE16 LOC102724023 GPHN RAP1GAP2 GBE1 ZMYM2 DENND4A PHF21A NF1 DOCK2 CD302 STAG3 SCN3A JAK2 MAP2K5 MTAP VPS50 ELP4 RCSD1 ARID2 ARHGAP32 MRTFB LRRC37A3 JADE3 TDRD3 SSH2 RAD51B HIP1 U2AF1 ATAD2B CDK19 XYLT1 AGTPBP1 PCDH9 FAM135A PLEKHG1 AK9 USP34 CEP128 APPL2 SIPA1L1 GLCCI1 AUH ZNF860 CLASP2 RICTOR RERE RASA1 PAN3 SOS1 CRADD LPP METTL15 RAP1GDS1 TAF4B MKLN1 RHEX NBEA LARGE1 DPYD AP3B1 RALGPS2 FNDC3A TCF12 INKA2 FCRL1 SRBD1 CPLANE1 PPP1R21 PIGN BCAS3 POU2F1 TYROBP MARCHF1 INPP5A CR1 KIAA1328 EFCAB13 USP47 STIM1 ZNF518A EHBP1 PPP1R9A STAU2 MYO7B TNFSF8 AUTS2 JAZF1 SIMC1 PDE4D CCDC91 FKBP5 RALGAPA2 KAT2B SULF2 VCAN SRGAP2 ZBTB16 USP24 FAM117B SIK3 PDE7B UVRAG NCOA1 H2BC5 TNRC6A SLMAP CDK14 IL7R LOC102724594 GPM6A TAPT1 DIS3L2 GMDS IL6ST BIRC6 IGF2BP3 NEK1 SLC35F1 MED13L CDC42SE2 MIB1 DOCK9 FIRRM TET2 FUT8 CARMIL1 PBX3 HDAC8 EIF4G3 ANKIB1 CSGALNACT1 STK39 VPS13B BTBD9 KANTR MAN1A1 ZBTB20 GAREM1 CCDC18 ABHD17B ATP9B AFG2A PREPL SESN1 ST6GALNAC3 GAB2 FCHSD2 TEX14 PDE3B BOLA2 FBXL20 SENP5 ANGPTL1 ADAM23 NRF1 ASCC3 HIVEP2 H2AC20 NSF BACH2 CMSS1 BABAM2 USP6NL TPK1 VPS13C CNKSR2 SNX29 SERINC5 ANKRD36C ATP8A1 PKD2L2 CCL4 COL19A1 SCFD1 FAM177B LCORL FHIT THUMPD2 CCSER1 IQGAP2 LIX1 CASK RFX3 BLTP1 MED13 KMT2C PPP3CA PHLPP1 KHDRBS2 WDR7 ATP8B1 CELF2 PPP1R12B SEC24B ZNF609 PSD3 ELMO1 H2BC18 TOP6BL TRIO THADA CAMKMT TBC1D32 GAS7 NCOA2 MAML2 ANKRD44 ASH1L FILIP1L VAV3 GLYATL1 SOX5 PITPNM2 CEP192 PHKB DZIP3 FAM120B RNGTT PAX5 PPP6R3 CRACR2A EXOC4 UMAD1 KLHL14 PIBF1 TOP2B DISP1 MOB3B FYB1 CLYBL PRPF39 BMP2K FAM168A ZNF831 SPIDR XPO7 H4C3 ZRANB3 ARL15 RABGAP1 TMEM131L QTMAN MAPK8 CDC14A LDLRAD4 MCTP2 MON2 MAP4K5 PLCL2 MSH3 APOO PRIM2 PTPRCAP KLHL20 DISC1 FBXO11 ATP11B SFMBT2 TRPS1 CROCC FRYL SRGAP2B WWOX PDS5B ZNF841 ERC1 R3HCC1L OOEP SP100 HERC4 RALGAPA1 NSMCE2 CENPP THOC1 ARHGAP12 STEAP1B RTTN GSK3B IGF1R TTN TMLHE DLG1 TAF1 MAPK14 ATP2B1 CCDC146 COMMD10 CBR4 KCNMB3 MAN1A2 ARL17B DYM
Column: 41392_2023_1641_MOESM6_ESM.xls-Sheet_7-names
Caption: the COVID-19 mild-moderate, severe, acute necrotizing encephalopathy and non-acute necrotizing encephalopathy groups, respectively (Fig. **5**)  Supplementary Table 5

Genes (201): LPAR1 CD14 CD69 GNA15 CXCR6 CCL5 SERPINE1 CXCL6 IL6 IL15RA C3AR1 APLNR KLF6 ICOSLG SLAMF1 SPHK1 P2RY2 ACVR1B CSF1 NOD2 SLC28A2 P2RX7 IRAK2 ATP2A2 SLC31A2 PSEN1 OSMR KCNMB2 PTGER4 MMP14 IL18RAP EDN1 SCN1B CHST2 RTP4 IL7R MEFV CD70 OPRK1 PTAFR EREG CD55 ADRM1 TPBG SEMA4D IL1B OLR1 MEP1A AQP9 C5AR1 RNF144B GPR183 ACVR2A SLC7A2 MARCO MET TNFSF14 ATP2B1 INHBA IL18R1 CXCL11 BTG2 SLC1A2 CLEC5A CXCL8 GCH1 PDPN IL2RB SLC7A1 PTPRE BST2 PROK2 CD82 GPR132 NFKBIA BDKRB1 RELA SELL IL1A ADORA2B EIF2AK2 PLAUR TACR1 PCDH7 SLC31A1 EMP3 CD48 CMKLR1 RASGRP1 TACR3 BEST1 SLC11A2 ITGB3 TLR1 TLR3 DCBLD2 RIPK2 ICAM4 CCL22 IL15 LAMP3 VIP MYC GABBR1 RGS16 LYN ABCA1 NDP MSR1 ROS1 RHOG CD40 HAS2 CDKN1A OSM CX3CL1 TNFSF9 CCL2 GP1BA IRF7 IRF1 NAMPT P2RX4 TAPBP TNFAIP6 ABI1 TNFRSF1B HIF1A CXCL9 TNFRSF9 NLRP3 TIMP1 IL10RA LCP2 HBEGF AHR SRI AXL PTGIR LY6E IL4R IFNAR1 F3 FZD5 LIF ITGB8 CYBB ADM KIF1B KCNJ2 TNFSF15 SELENOS IL10 CALCRL CCL17 PIK3R5 FPR1 HPN RAF1 IL12B LDLR STAB1 KCNA3 TLR2 HRH1 NFKB1 TNFSF10 FFAR2 GNAI3 MXD1 SLC4A4 CCL24 ATP2C1 SCARF1 SGMS2 CCRL2 PVR LCK CXCL10 CSF3R IL1R1 NMUR1 ITGA5 RGS1 ICAM1 CCL7 NMI NPFFR2 IFNGR2 PDE4B SELE CSF3 CCR7 LTA ADGRE1 IFITM1 CCL20 PTGER2 EBI3 IL18 GPC3
Column: 41392_2023_1641_MOESM4_ESM.xlsx-Table_S3-Table_S3_Inflammatory_genes_and_cytokine_score_related_to_Figure_3_Figures_S4
Caption: cluster based on the expression of predefined cytokine and inflammatory genes, respectively, (Supplementary Table **3**)  Supplementary Table 3

Genes (142): IFNA2 CCL4L2 IL32 LTB IL21 PDGFC CERS1 IL1RN CCL17 GDF7 IL20 IL18 TNFSF13B LIF CXCL10 CCL3L1 XCL2 CSF1 FGF11 INHBE CCL20 IL24 IL12RB2 SCYL2 CXCL16 IL12A BMP8B IL16 CXCL2 TSC1 CCL8 GDF9 CLCF1 IL33 SCYL1 CXCL5 TNFSF9 CCL23 CXCL12 TGFB3 VEGFC GH1 IL17C CCL19 TPO BMP4 AMH IL6 TGFA CCL16 SCYL3 CXCL9 INHBA OSM LTA CCL18 TGFB2 TNFSF10 PF4 GDF15 CXCL3 IL1B FASLG TGFB1 PDGFD TAFA2 CXCL1 IFNL1 VEGFB CCL4 PPBP IFNB1 BMP7 BMP6 IL12RB1 FGF19 EBI3 IL10 PF4V1 IL5 IL1A CXCL11 IL23A IFNG IFNA1 GDF10 HBEGF TNFSF13 GDF11 MIF IL7 IL18R1 IL15 PDGFA FGF23 CCL25 IL13 SPP1 EDA CCL5 TNFSF8 PDGFB FGF13 CXCL6 IL22 FGF18 IFNW1 XCL1 CCL7 FGF7 CSF3 IGF1 TAFA1 TNFSF12 IL23R IL2 TNF IL27 TNFSF11 CCL3 CCL28 CCL11 TSLP FGF2 IL26 VEGFA IL4 CD70 TXLNA CCL22 IL2RA CCL27 TNFSF4 BMP3 CCL2 CD40LG CXCL8 FGF22 TNFSF14 FGF9 CSF2 HGF
Column: 41392_2023_1641_MOESM4_ESM.xlsx-Table_S3-Unnamed_1
Caption: cluster based on the expression of predefined cytokine and inflammatory genes, respectively, (Supplementary Table **3**)  Supplementary Table 3

Genes (5): HDAC2 HDAC4 HDAC5 HDAC6 HDAC3
Column: 41392_2023_1641_MOESM2_ESM.docx-1-Participants_ID_a
Caption: To elucidate the immune features of COVID-**1**  Supplementary Table 1

Paper: PMC10582072 (part 2 of 2)
